Paper: PMC12353348 (part 1 of 3)
Source: Rummagene, which extracts columns of genes from supplementary tables. Genes are given as human symbols even where the study used another organism, and not in the table's order.

Column: NIHMS2060939-supplement-1.pdf-1-gene_id; NIHMS2060939-supplement-1.pdf-1-gene_name
Genes (26): HAPLN2, S100A1, SEPTIN4, PTH2R, HLA-DRA, APOC2, CAPN3, CERCAM, PADI2, CNDP1, CD74, HLA-DPB1, HHATL, PPP1R14A, SEMA3B, OPALIN, HLA-DPA1, TMEM176B, ERMN, MAL, TMEM144, HLA-DRB1, SLC14A1, CARNS1, NUPR1, RGS10

Column: NIHMS2060939-supplement-1.pdf-2-ENSG00000167755; NIHMS2060939-supplement-1.pdf-2-KLK6
Genes (27): CX3CR1, SLC13A5, VILL, CARTPT, FCER1G, CNTN2, DIO2, NPNT, SLCO1A2, SOX4, TMEM176A, PTN, LDB3, SOX11, THBS4, GJB1, WIF1, CLDND1, PIP4K2A, CNTNAP4, QDPR, FZD8, NDRG1, HAPLN1, DOCK5, PLEKHH1, DCX

Column: NIHMS2060939-supplement-3.xlsx-S3b_Teen_DG_vs_Non-Teen_DG-gene_id
Genes (442): ACTR2, KCMF1, TENT2, PAK1, AFF3, SLC35F2, RSRC1, FAM43A, IFI16, ABCE1, USP10, DHRS4L2, ZNF727, AKAP19, PCP4L1, HSD17B6, ISLR, PTP4A2, STX12, TRIM44, IFRD2, NKAIN1, PLA2G4B, SMARCA5, COPS3, ME1, ECM2, DCAF6, BLOC1S2, ADAM28, NUMA1, HUWE1, SMAD9, CCDC57, TSEN34, NUDT5, GATD3, NUDT2, DYNLL2, RGS4, YWHAE, MSX1, TARS1, NABP2, ACOX3, TPD52L2, CXorf38, OCLN, CFAP36, CRLF1, SPACA9, PHF8, CC2D2A, HLA-DPB1, SPATC1L, HBA2, GAP43, RALA, DMKN, CYCS, NEK9, YBEY, KRAS, HEXIM1, PBLD, AGTRAP, PPIG, KAT8, EIF5, DUSP16, ADARB1, TRMT10C, SPON2, ZNF577, MICAL2, SH2D3C, TEX10, USP12, NENF, CYBC1, ORAI3, PCDHGA1, CENPVL3, CDK5RAP3, ATP1A3, TMEM43, PPME1, HSD17B12, ASPHD1, CCDC74A, HS3ST2, ARVCF, ARHGDIA, LIAT1, FBXO6, SEC61A2, NOS1, SERTAD4, TXNL1, AFTPH, CDKL5, NSMCE4A, CYBA, CAD, SDS, NAP1L5, EIF3J, LIMK2, BEND5, ARMCX6, SEC62, CHKB, PIDD1, HEATR6, SPRING1, PDK3, INTS4, EIF4EBP3, MAN2B1, BICD1, MOAP1, AMT, L3MBTL2, TAFAZZIN, RHBDD3, AKIRIN1, C1QC, INTS11, MPHOSPH9, MED9, MRPL30, ILRUN, SELENOT, SV2C, MRPS26, OXSM, DLD, SLC25A3, FAR2, ZNF266, UCHL5, STAU2, NCAM1, VPS28, PSMD1, NME3, SMYD2, CSDE1, NACC1, TCTN1, FBH1, SC5D, GLO1, POLR2D, CLTA, TMEM216, FN3K, MPRIP, TAX1BP1, COMTD1, BRMS1L, HSD17B7, ORAI2, CALM2, CEBPZOS, LTC4S, GTF2A2, CCDC163, VAMP8, PRKCB, ATP6V0C, GPNMB, PLOD1, TULP4, PABPC3, ETF1, ATAD3B, DDHD1, NPB, PMEPA1, NLRP2, ACSL3, CHMP4B, KCNMA1, NME4, TNC, YME1L1, TAGLN3, DNAH1, LAIR1, BRAT1, DONSON, SSBP3, EIF5AL1, CES2, EIF5B, PITPNB, HLA-DQA1, ABHD14B, DNAJB14, COQ4, APOLD1, TAF13, ZMAT1, NDUFAF5, PTER, WDR12, DPY19L2, CRB2, DVL2, CKS1B, MRPL28, RAB12, PROS1, TMEM187, PTPN11, ARF3, TM9SF2, LYVE1, CDK4, GABRA1, ATG101, MAT2B, ZNF446, GNL3L, LPAR2, GCHFR, DDX1, CELF4, TCF25, SCNN1D, ZFR, OSGEP, TMEM35B, SUB1, TMEM107, PIGQ, ZFP91, TNXB, H1-0, CYP26B1, MFAP4, PNMA1, RMDN3, PDGFA, PPP1R11, TCP11L1, FAM20B, EIF1AX, NLGN3, SYMPK, FJX1, KCNQ3, ARL4D, PER1, MRNIP, CD4, CD99, IL11RA, PALS2, CLIP1, SAXO6, CA12, POP5, YJU2B, SBDS, CPT1B, CLUL1, H1-2, UBA7, TUBB4B, NUFIP1, UMAD1, STX1B, CAMLG, UGP2, PITPNA, RABL3, UBE2N, GSTM2, NAA35, AGAP4, CEP170B, NARS1, HSP90B1, DGKH, NALF2, SYNE2, ZSWIM8, LCAT, GRIN2A, UBE2V1, ABCD4, CKLF, HLA-DQB1, PTHLH, DCLK1, PLBD2, BTBD8, FAM133B, CADM2, UBE2V2, CEP250, HMGA1, DDX10, ALKBH7, POFUT2, JUN, OTUD6B, NRN1, HDLBP, RSPH1, PWP2, DYNLT1, RAB27B, TOGARAM2, CARS2, CAVIN2, PRRG3, YWHAZ, MAU2, MZF1, PA2G4, FXYD5, CMIP, TELO2, WIPF2, EGFL8, TNFRSF25, WBP1, CIMAP3, PAIP2, ARF4, HYI, DDIT4, PPP2R3B, NFAT5, ZMAT2, TAGLN2, ATOH8, KIF22, INTS10, PTGFR, TGOLN2, CCDC91, PIRT, PRKAB1, TNFRSF14, EIF4E, NEGR1, OBSL1, DENND2A, FRA10AC1, BGLAP, CLK1, IRS2, LPAR3, KCNJ6, CCSER2, FGF7, PSMA7, HDGFL3, FAM117A, ACBD4, PGPEP1, NEDD4L, CIAO2A, DPM3, UTP4, RBCK1, LSM7, RTN4RL2, STARD8, ZNF783, EID1, FAM229A, CLPTM1, NTPCR, RPS27L, ZNF449, VGF, ATXN1, NBPF9, EIF4H, TTLL3, TYROBP, RERG, SH3KBP1, FCGRT, USP7, EIF3A, RSRP1, RFK, PPP3CC, EPB41L1, PWP1, SMO, PSMD7, TPRA1, RSAD1, PAGR1, KAT2A, ZDHHC22, ZBTB47, EIF4G3, KYAT3, PSME3, PLXNA3, ALDH1A3, ANKRD10, ZNF593, CCNH, ARPP19, HSPA1A, GPR158, YTHDF2, ADSL, SYT3, CAP1, DHRS12, GABRG2, PPOX, FHIP2B, C19orf81, PCLO, SLC25A1, OGFOD2, MDK, GTF2H2, ZNF276, ZNF581, EIF2S1, ANKDD1A, CBY1, ZBTB48, LOC728743, FAM135B, AGGF1, PATJ, PNPLA8, RFPL2, SHC2

Column: NIHMS2060939-supplement-3.xlsx-S3b_Teen_DG_vs_Non-Teen_DG-gene_name
Genes (440): RBCK1, ABHD14B, GCHFR, LIMK2, MAN2B1, PDGFA, PABPC3, SPACA9, KAT8, PLA2G4B, TCP11L1, HS3ST2, HMGA1, SEC62, PWP2, ARF3, DNAH1, SEC61A2, STX12, HLA-DQA1, STAU2, DGKH, TCF25, ZNF577, TSEN34, CELF4, TNFRSF14, EIF3A, YWHAZ, PRKAB1, GLO1, CHMP4B, SUB1, AFTPH, GPR158, KCNQ3, CEP250, YME1L1, ADAM28, PSMD1, CLIP1, NEGR1, PGPEP1, HLA-DQB1, WDR12, PNMA1, PRKCB, ZNF783, ASPHD1, NKAIN1, ABCD4, PIRT, UBE2N, NME4, NCAM1, SAXO6, ZNF276, EIF5B, TOGARAM2, FJX1, CC2D2A, ATG101, SSBP3, RMDN3, FAM20B, RFK, HEATR6, RSAD1, ARL4D, EIF1AX, PTHLH, ZNF593, TTLL3, ATXN1, DDIT4, POLR2D, YWHAE, OTUD6B, FAM43A, ARVCF, ALKBH7, ETF1, USP7, CALM2, ZMAT1, NAP1L5, SERTAD4, ZSWIM8, SH3KBP1, TPRA1, SLC25A1, STARD8, VAMP8, PHF8, GNL3L, CLTA, CRLF1, POFUT2, RHBDD3, MDK, C19orf81, RSRP1, CYBA, EIF4E, CXorf38, RGS4, ZBTB47, UMAD1, CES2, NTPCR, APOLD1, CYBC1, ZNF727, FXYD5, EIF5AL1, TMEM216, ATAD3B, VPS28, CDKL5, KRAS, LAIR1, MED9, DYNLT1, RTN4RL2, COQ4, TMEM35B, ZFP91, KAT2A, ANKRD10, DUSP16, MSX1, SMAD9, MPHOSPH9, DDX1, FN3K, SMYD2, PAGR1, MPRIP, DDX10, UBE2V1, SBDS, PMEPA1, CAP1, DHRS4L2, RERG, CIMAP3, TMEM187, DPM3, TENT2, TULP4, PITPNA, DMKN, SMO, AFF3, ATP1A3, OSGEP, FCGRT, PLOD1, PPP2R3B, HLA-DPB1, GRIN2A, STX1B, ADSL, HSP90B1, FHIP2B, NDUFAF5, TELO2, SYMPK, TYROBP, MOAP1, PA2G4, ILRUN, CDK5RAP3, DCLK1, TNC, HSD17B12, NLRP2, MFAP4, TRIM44, NUDT2, SDS, CCDC74A, TGOLN2, IL11RA, PER1, TUBB4B, H1-2, NOS1, UTP4, CAD, PSMD7, SCNN1D, PPP3CC, BGLAP, TNFRSF25, GABRG2, MAT2B, HUWE1, RAB12, DONSON, KCNJ6, PCLO, TAGLN3, DYNLL2, SYNE2, SLC35F2, ZNF581, ISLR, SHC2, ARF4, BTBD8, PBLD, KIF22, NSMCE4A, PIGQ, NFAT5, MRPL30, PDK3, LCAT, TXNL1, NLGN3, USP10, BEND5, DVL2, PPIG, CCDC91, MAU2, PCP4L1, SC5D, C1QC, CYP26B1, WIPF2, HBA2, NABP2, ORAI3, MICAL2, ALDH1A3, GTF2H2, PITPNB, CHKB, EIF5, CARS2, FAM133B, ZNF266, NME3, PIDD1, EIF3J, FAM135B, MRNIP, CD4, TMEM107, KCMF1, TMEM43, ACSL3, PSMA7, SV2C, IRS2, OCLN, HSPA1A, PWP1, HYI, RAB27B, ZMAT2, IFI16, CFAP36, KYAT3, CKLF, HDLBP, TRMT10C, NPEPL1, ARHGDIA, YJU2B, FBH1, ORAI2, ZNF446, NUFIP1, YBEY, GSTM2, PPOX, NUMA1, WBP1, NRN1, NEDD4L, GAP43, UBA7, TPD52L2, PAIP2, DHRS12, RALA, PCDHGA1, DLD, ZDHHC22, GTF2A2, L3MBTL2, SPRING1, TNXB, HEXIM1, ARPP19, DCAF6, PAK1, CBY1, CCDC163, EGFL8, CDK4, LSM7, ECM2, CCDC57, AKIRIN1, NUDT5, NBPF9, SH2D3C, VGF, TAF13, BLOC1S2, CYCS, DENND2A, TM9SF2, UBE2V2, LPAR2, EIF2S1, FRA10AC1, RSPH1, DDHD1, USP12, ZNF449, CLUL1, TAX1BP1, RPS27L, CEP170B, MRPL28, CPT1B, PTGFR, INTS11, GPNMB, NACC1, CCSER2, TCTN1, CIAO2A, INTS10, SELENOT, PROS1, CAVIN2, CLPTM1, COMTD1, DPY19L2, PTPN11, AGAP4, ANKDD1A, SPON2, AGGF1, PATJ, OGFOD2, CD99, RSRC1, GATD3, UGP2, LPAR3, SPATC1L, SLC25A3, ACTR2, CLK1, ADARB1, ZFR, FBXO6, ARMCX6, HDGFL3, INTS4, OBSL1, UCHL5, TARS1, CCNH, ACBD4, NAA35, NARS1, AMT, EID1, ATOH8, PPME1, RFPL2, FAR2, CADM2, MZF1, RABL3, EPB41L1, IFRD2, PNPLA8, SYT3, LYVE1, COPS3, ACOX3, ABCE1, PRRG3, CRB2, ZBTB48, OXSM, NALF2, SMARCA5, LTC4S, AKAP19, HSD17B7, NEK9, CA12, NENF, EIF4EBP3, TEX10, GABRA1, JUN, DNAJB14, PLXNA3, LIAT1, BRAT1, CMIP, H1-0, MRPS26, FAM117A, PPP1R11, EIF4H, HSD17B6, NPB, CSDE1, EIF4G3, PTP4A2, BRMS1L, CEBPZOS, YTHDF2, BICD1, FAM229A, PLBD2, KCNMA1, CENPVL3, TAGLN2, PSME3, FGF7, ME1, CKS1B, POP5, CAMLG, AGTRAP, ATP6V0C, PTER

Column: NIHMS2060939-supplement-3.xlsx-S3c_Adult_DG_vs_Non-Adult_DG-gene_id
Genes (764): LAMTOR1, POLR2D, HEXA, NDUFS7, ACADS, TRADD, PWP2, PSMD8, FBXO2, ARHGAP36, TMEM208, USP32, EFNB3, FAM168A, MDM2, ZSWIM1, ATP6AP1, NPM2, APOC2, ASAH1, ME3, APH1B, RING1, ELFN2, HECTD1, LCAT, TMOD3, SS18, ATG9A, REX1BD, MRNIP, VPS72, TNNI3, LANCL1, ELP5, TCEAL2, INTS15, HSPB2, RPS6KL1, EPN2, PJA2, IPMK, PLXNA2, TRMT112, DENND10, FKBP11, MGMT, LURAP1L, KANSL1, SIRT6, MARK3, TRAPPC2B, PYCARD, FBXL19, ZNF727, TCEAL7, RFX1, SORBS1, MAZ, IFI6, DAZAP1, DPF1, RAI1, KIF5C, WNT7B, ZNF804A, PTPRO, PPFIA3, ARNT, SLC13A5, AKAP12, IGSF1, MRPL54, HEXIM1, ZSWIM6, SOX12, DCTN2, DNAJC18, SPRY2, SDHA, LRRC4B, STOML2, MICOS10, DOT1L, SNRPN, NEDD8, COA1, TOM1L2, RAB35, CCZ1B, VEGFA, TMEM176A, METTL5, TUG1, CLIP1, PCSK1N, CAMSAP3, NACC1, ZBTB3, TECR, GSTO1, KLF13, BCL9, GNPTG, PSPN, AKR7A2, FAM3C, MOGS, COX6B1, HINT2, MT1G, PTER, ADGRL1, TPBGL, CHUK, RTL5, PRADC1, SYNPR, ISCU, SETD5, POLD4, WDR82, CCNO, ASPHD2, TRIB2, HNRNPA0, EED, ZCCHC2, FITM2, NONO, SPTAN1, GSTM5, ATN1, ALKBH7, MRPL41, LSM3, EDEM2, MRPL11, ZNF444, NLGN2, EMC6, ITGAX, MEX3D, ARK2C, BEX1, GUCY1A1, ZNF138, ERH, PLPPR3, UBQLN4, PRELID1, BLVRB, STX4, PEBP1, NFIX, PLIN1, NAA38, GTF2IRD1, CDK11A, NRAS, UBE2S, DGCR6L, GSR, SYP, SRP14, CIART, ETFRF1, XRCC6, DDT, PPIF, ZKSCAN2, NDUFB8, TJP2, LIAT1, ARL6IP4, SPEN, PPIL3, QDPR, SPCS1, TEDC1, GAS7, BORCS8, PSTK, ZNF776, AMPD3, ELOVL2, TMBIM6, PLAAT3, CORO1C, GSN, MYG1, SLC25A37, RNF40, UBAP2L, SEPHS1, UBALD1, SPRN, HNRNPF, GRHPR, BEX3, SMIM19, COMMD4, TMEM17, STX18, EPB41L4B, SIVA1, CRYBB2, ATP5IF1, TFPT, NDUFAF8, CHD3, CYB561D2, DGCR8, MTLN, C1QBP, NOL9, HNRNPK, THYN1, KCNMA1, PRSS3, UBXN2B, KMT2D, ACIN1, AKAP19, TOMM6, WASHC2C, C1orf53, ISCA2, ZNF275, CDK5R2, ACOT2, CHCHD2, RRAGB, FOSL2, SPAG7, UPK3BL1, TM2D3, SMURF2, TAF5L, PFKM, WDR83OS, TXNDC9, PEF1, PCCB, R3HCC1L, EIF2B3, CEP89, DEDD, RARRES1, NUFIP2, PEX19, MYL6B, MIEN1, RNF181, PRDX6, OMG, HHATL, DNAJC19, POLR2M, GRIN2B, CYFIP2, TAOK1, MRPS21, ACYP1, ISOC2, CENPVL3, PTGES, BHLHE22, ZDHHC11, CHGB, CWF19L1, LRIG2, TCF20, MGRN1, TMEM219, COASY, TREM2, NDUFAB1, NDUFAF6, MTERF2, GIGYF1, RPRD2, GDPD5, PTH2R, FIS1, RBM48, MTRES1, STYX, KCNJ6, CSNK2B, PNPLA4, BCL6, GGNBP2, MTA2, DNAL1, CDC42SE1, NEDD4L, FARSA, EOLA2, APIP, TRAF3, ZNF644, FCRLB, EIF3D, TRIB1, COL11A1, ZBTB43, ITGB3BP, STUB1, DMKN, FAM171B, LASP1NB, BLOC1S1, LLGL1, DNMT3A, RAB33A, EIF5AL1, YJEFN3, A1BG, NDUFV2, NKIRAS2, PIN4, RPA3, CASTOR2, COPS6, ZNF579, SH2B2, DTNBP1, RIMS4, DHPS, ANAPC2, NDUFA13, LENG8, ZNF687, CSNK1G3, DUSP8, THAP7, TNPO3, APH1A, APLNR, WDTC1, CMYA5, SPINDOC, ZNF532, CWC15, FAM53B, ABITRAM, BCAP31, PSMA1, AGO2, UQCRQ, ZNHIT1, RBFOX2, MALSU1, PML, AGAP2, MRPL42, PIR, DCPS, SPA17, GADD45GIP1, APMAP, RABAC1, NUPR2, PHLDA1, DUSP28, IL1RAP, ZC3H7B, SOCS4, THNSL2, THAP11, DGKD, PIGP, PLBD2, CLEC4G, POLR1E, ZNF605, DLG4, NME1, PRNP, MAPK11, BEX2, UBE2G2, PRPSAP2, RIOX2, SKI, TRPV2, TMEM256, TRAPPC12, TMEM44, OLFM2, HLA-DPB1, SMIM18, DYRK4, PLCB2, SRC, TMEM81, EOLA1, PEX7, GRIK5, LIN52, ABHD14A, TPRKB, FAM234B, SPRED3, ACTR6, NT5M, RPRD1A, COPS4, PHPT1, MGST3, RC3H2, SH3RF3, WDR45, HLA-DRA, PTMS, CSNK1D, PLPP6, PLCG1, DHRS4L2, USE1, DBNDD2, TRO, GCHFR, LAMP5, NTS, PDGFA, CHCHD6, CCZ1, RIOK2, ASH1L, RGS6, LY96, TAF15, SOCS7, CMIP, NNAT, NDUFB7, DCAF7, NME2, ELK4, UBE2H, PPP2R3C, SARM1, ZNF780B, MORN2, MRPL17, ATP6V1G2, FLII, YWHAE, NOVA2, TTC1, KCNC3, PRKCH, YIPF4, HLA-DPA1, MRPL40, SLC25A26, LAMTOR4, PRR12, SMAD9, FABP6, CTU1, POLR2J, CCDC126, C11orf97, RGN, COX4I1, MYDGF, ATP6V1D, ZNF557, SF3A1, SELENOW, OLFML3, ACOT1, LAMTOR5, ZNF83, TATDN1, RALA, POLE4, ADISSP, C1QTNF9B, MGAT5, IFI27L2, GABARAP, ZNF749, MICOS13, NCKAP5L, IFT25, GRID1, GATAD2B, YPEL3, GPM6A, PSMG1, SIPA1L2, PRMT1, SSB, FAH, ANKRD52, RTN4RL2, ERMAP, AHCY, ARHGAP4, USH1C, GCDH, MAFG, MRPL21, APBA1, RGS20, ELAVL3, SH3GL1, PSPH, CCNQ, CDH4, TMEM176B, DPYSL5, MTCL2, IER5L, MCOLN3, CREBBP, SRPRA, CDC42BPB, LOC102724159, CCK, MYO9A, LMO1, ATP6V1F, VPS11, NENF, CTNNB1, PGAM5, TPRG1L, PPP1R9B, TRAP1, HNRNPUL1, CCDC85B, SERP2, DBP, MCFD2, EFEMP1, TMEM14B, EIF3L, PDK2, KLF12, TIMM10, NDUFAF3, MRPL13, RAD51C, PSIP1, ACY3, C2CD3, HSD17B14, ARF3, ARHGEF11, TMED2, PMM1, U2AF2, CD74, TLE4, PCBD1, PTEN, NDUFB10, KIAA0319L, NPB, STT3A, OCIAD1, ABI2, HS3ST2, CRCP, SWI5, RHBDL3, ZNF530, LOC102724023, MRPL23, DDB1, TMEM229B, HNRNPAB, DOCK4, DHX34, SCCPDH, BAX, DHRS12, WDR18, FIG4, HDAC10, ZFP91, BRD4, HMOX1, PRR13, TMEM160, GTF3A, BLVRA, BICRA, ARSB, FAS, CHMP4B, PABPC3, CSDC2, FRMPD2, MDP1, LPIN2, LAMTOR2, SLC27A5, LYSMD1, PEX6, PGAM2, PSMD9, SPNS1, MRPL22, CSKMT, POLR2K, TCF4, LCMT1, SYNGAP1, TMEM240, POLR2I, INO80E, XPR1, LTC4S, HDIP1, RNASEK, SLC16A1, TLR4, CD4, UBALD2, PDCD5, ZCCHC3, VASH1, FDX2, WIF1, FAHD2B, SF3A2, GAPDH, SYCE1, INSM1, MARK2, RAB5C, PSMG4, NCOA6, TET3, ANKRD65, HR, COX14, NDUFA10, COA3, PEX39, ERCC3, MAPKBP1, TXNL4A, SYT11, SLC25A6, FOXJ2, IRF2BPL, EIF3K, WDR4, HNRNPA1L2, WDR45B, CYSTM1, GPR17, COPA, ECHS1, CTSH, SELENOM, RAP2A, SLC35E2B, DACH2, ATP5MJ, DLG5, CNN3, ISLR2, CACNG7, LYPLA1, SEM1, THAP10, PRUNE1, MYL11, ETFB, ZNF527, ITM2B, NHP2, ATP5PO, IDH3B, TKFC, ATXN2L, NUP62, TNPO2, RBM22, NAPRT, CCDC74A, CLUL1, LYSMD2, NDUFA11, TTYH3, GAL3ST1, FN3KRP, ZMIZ2, FTH1, TTBK1, ARHGAP12, FAM120C, PPP1R37, KIF26B, UBTD2, TBC1D9B, PLD4, NRXN2, PTGDS, MTSS2, MATCAP1, NDST1, DUSP9, HS2ST1, CYC1, DESI1, SNIP1, C5orf63, GRIPAP1, SFRP2, OSBPL1A, HCLS1, FAM135B, PDIA4, KXD1, ZNF26, LACTB2, ARLN, FBXO6, DIO2, GSTM4, HELZ, RNF2, COPE, GPX4, CLK3, NID1, RARA, NFU1, ZNF316, GATD3, FBRSL1, PARK7, MRPL38, TRAPPC4, ATOX1, ODF2, DCAF17, IMMP1L, CHD5, ADGRB1, POLR2E, VCF1, MARS1, PCDHGA1, LMTK3, DSEL, DCLK1, RESP18, RPL26L1, VPS28, SEPHS2, HIGD1A, HNRNPD, ACTR10, MTA1

Column: NIHMS2060939-supplement-3.xlsx-S3c_Adult_DG_vs_Non-Adult_DG-gene_name
Genes (763): NEDD8, ZNF275, HNRNPK, WASHC2C, EFNB3, CYC1, FIS1, FTH1, WIF1, GSTO1, MCFD2, R3HCC1L, CCNQ, ELP5, PEX19, CASTOR2, CDC42BPB, GPR17, ATXN2L, MRPS21, MTRES1, FAHD2B, APH1A, NDUFA10, KIAA0319L, SOCS4, TCF4, NRXN2, CCDC126, XRCC6, LMTK3, PMM1, APLNR, WDR18, TOMM6, TMEM44, STYX, ZNF644, STX18, ISOC2, NUP62, SKI, LANCL1, PSTK, LCMT1, VPS11, POLR2E, COX6B1, NENF, RAB35, WDR4, LASP1NB, EPN2, NUPR2, COASY, TLE4, ZNF605, RALA, ABITRAM, TXNDC9, LLGL1, LIAT1, ACY3, HNRNPF, TMEM160, LSM3, PABPC3, CREBBP, KIF26B, ACADS, BEX2, SELENOW, LRRC4B, FKBP11, CACNG7, ME3, LACTB2, ARNT, FAM3C, CCDC74A, RNF2, ELK4, POLR2J, ISLR2, ABI2, TRAPPC4, TPRG1L, PRUNE1, NAPRT, SMIM18, PLXNA2, SMAD9, PLA2G2C, LAMTOR2, BHLHE22, UQCRQ, FABP6, C2CD3, RAP2A, ZNF26, BICRA, ARK2C, CHMP4B, AKAP19, LMO1, SPRED3, PYCARD, RARA, UBXN2B, ZNF532, HDAC10, SPRN, COPA, POLR2I, DESI1, CTSH, DUSP28, TTBK1, ASPHD2, CWF19L1, TATDN1, PLCG1, GSR, YIPF4, COPE, DUSP9, CSNK1G3, FBXO2, BLVRA, GATD3, IL1RAP, KMT2D, RPRD2, TMEM240, EPB41L4B, C1orf53, PEBP1, ATP6V1G2, PRELID1, SERP2, TRPV2, EOLA1, DENND10, PLD4, CCDC85B, IER5L, ATP5MJ, CCNO, COA1, SRP14, HINT2, ASH1L, ERMAP, PPIL3, PRPSAP2, GCDH, DCLK1, DSEL, MYL11, PIR, FAM120C, NUFIP2, GUCY1A1, FAH, PRR12, TMEM14B, COX4I1, PSMG1, TCF20, HMOX1, AKAP12, UBE2H, CDH4, CYSTM1, DDT, PLBD2, LAMTOR1, KIF5C, BCAP31, LENG8, ZNF749, GCHFR, ATP6V1D, MTA1, PDGFA, DYRK4, BRD4, BCL9, FOXJ2, NACC1, USH1C, TXNL4A, ZNF804A, PEX7, MYG1, SFRP2, CDK11A, PHLDA1, TMEM219, FRMPD2, ZNF579, CMIP, CCZ1, TET3, PHPT1, TPRKB, SDHA, PTH2R, PIGP, PDK2, EOLA2, ANKRD65, HECTD1, PRDX6, PPP1R9B, AMPD3, KCNJ6, ITM2B, LYSMD1, MRPL21, RNF181, HS3ST2, APOC2, ELAVL3, MYL6B, ISCA2, SYCE1, ZNF316, DBNDD2, ABHD14A, U2AF2, VCF1, HDIP1, FAM171B, CHD5, NNAT, CHGB, INSM1, HCLS1, NME2, FIG4, HLA-DPB1, LAMTOR4, POLD4, MRPL41, MARK3, SH3RF3, TAF15, PLPP6, THAP7, SIRT6, DHRS12, EIF5AL1, PIN4, GABARAP, GTF2IRD1, NHP2, FARSA, PSIP1, ETFRF1, SPRY2, NAA38, APMAP, CDK5R2, ZSWIM6, ERCC3, DGCR6L, PPP2R3C, DLG5, ATP6V1F, TTC1, FAM53B, ARHGAP4, CAMSAP3, SH3GL1, SEM1, RAI1, THNSL2, POLR2K, DGKD, IMMP1L, USP32, HELZ, RAB33A, MIEN1, ZCCHC2, ECHS1, ZNF687, TRO, SLC25A6, CENPVL3, TM2D3, TFPT, TNNI3, SSB, GAS7, XPR1, NTS, AKR7A2, CSNK2B, TTYH3, LCAT, ACYP1, SLC25A37, TRIB2, FCRLB, ANKRD52, HEXA, WDR45B, INO80E, PJA2, PGAM2, C5orf63, GAL3ST1, TECR, PSPH, SETD5, TCEAL6, EFEMP1, TREM2, POLR2D, ATP5PO, DBP, NLGN2, DCAF17, RPA3, TRMT112, WDR45, EDEM2, DNAL1, FAS, SMIM19, GADD45GIP1, TEDC1, SYP, SCCPDH, EED, CNN3, ASAH1, BORCS8, KXD1, LYPLA1, CTU1, VPS72, PEX39, MRPL42, NDUFAF6, TMEM176A, DHX34, SF3A1, PLPPR3, SLC25A26, INTS15, SNIP1, ZKSCAN2, UPK3BL1, EIF3K, CRCP, TMEM229B, LAMP5, MALSU1, RBFOX2, SPAG7, TNPO2, CSKMT, LRIG2, ISCU, LAMTOR5, RING1, POLE4, HSD17B14, IFI6, OLFM2, RAD51C, HSPB2, PLAAT3, EIF3D, CIART, RARRES1, ZBTB3, NDUFB10, TMEM81, MATCAP1, TRIB1, SOX12, NDUFA13, CYB561D2, PDIA4, TMOD3, APBA1, ATG9A, ACOT2, APIP, TRAP1, ELFN2, ARL6IP4, DCTN2, NFU1, RPRD1A, IDH3B, PTGDS, PRADC1, ACTR10, STX4, SWI5, POLR2M, ARSB, PSMD8, MTLN, NPB, IFT25, HLA-DRA, CHD3, ELOVL2, IGSF1, RPL26L1, RTN4RL2, YWHAE, CD74, FDX2, HLA-DPA1, TRAF3, IFI27L2, DACH2, GPX4, GIGYF1, PEX6, COX14, RPS6KL1, PCBD1, COMMD4, RGS6, C11orf97, UBE2G2, MTA2, ADISSP, YPEL3, ARHGEF11, RTL5, BLVRB, NID1, COPS6, SF3A2, PDCD5, GSTM4, DPYSL5, PPIF, ZNF527, SELENOM, YJEFN3, SLC13A5, NDUFAB1, ZFP91, DNAJC18, CYFIP2, SPA17, CHUK, MRPL54, SYNGAP1, TAOK1, FITM2, BLOC1S1, FN3KRP, RBM48, HNRNPA0, OCIAD1, MRPL11, ANAPC2, DTNBP1, NDST1, OSBPL1A, CHCHD2, EIF3L, GRHPR, RC3H2, OMG, MTCL2, NDUFA11, PTEN, ZNF557, RIOK2, ETFB, RBM22, HNRNPAB, SMURF2, UBE2S, LIN52, SPTAN1, BEX3, ATP5IF1, CLEC4G, SOCS7, UBALD2, MAPK11, MAPKBP1, MORN2, PSMA1, SYT11, TRAPPC12, C1QTNF9B, DNAJC19, MDP1, MYO9A, MEX3D, PLCB2, UBALD1, DHRS4L2, COPS4, ZSWIM1, DMKN, DNMT3A, FBRSL1, SPEN, TCEAL7, GGNBP2, CRYBB2, MT1G, STUB1, NDUFS7, LURAP1L, CMYA5, MCOLN3, SYNPR, DIO2, SEPHS2, PSMG4, SRPRA, RIOX2, SORBS1, RABAC1, NRAS, MRPL23, DLG4, TUG1, RRAGB, HHATL, THAP10, MGST3, GPM6A, ZBTB43, PARK7, RIMS4, ARF3, NDUFB8, SLC35E2B, PTMS, PSMD9, MTERF2, PRR13, UBQLN4, CLUL1, CLIP1, BAX, RGS20, IRF2BPL, SPNS1, PWP2, CHCHD6, CLK3, MARK2, FLII, ZNF530, FOSL2, RNASEK, NCOA6, MRPL40, THYN1, GAPDH, NPM2, NFIX, LTC4S, APH1B, TMEM208, FAM234B, PRNP, TMEM256, MRPL22, SNRPN, WDR82, ATN1, PFKM, ITGB3BP, ITGAX, ZNF83, ODF2, MGAT5, WDTC1, HNRNPD, GRIN2B, VASH1, ALKBH7, NDUFV2, SS18, GNPTG, TJP2, TRADD, SLC27A5, ADGRB1, ACIN1, TMED2, ZNHIT1, MRNIP, PRKCH, EIF2B3, MAFG, DAZAP1, PCCB, GRIK5, LPIN2, NCKAP5L, IPMK, MYDGF, ZNF776, CD4, RGN, UBTD2, TMBIM6, KLF12, HNRNPA1L2, DEDD, MICOS10, MTSS2, GDPD5, TBC1D9B, PPP1R37, TIMM10, FBXO6, CDC42SE1, PTPRO, SPINDOC, UBAP2L, FBXL19, CCZ1B, PTER, DOT1L, HS2ST1, RFX1, DCPS, PTGES, ACTR6, NOVA2, WNT7B, ZNF727, VPS28, AGAP2, TRAPPC2B, SEPHS1, NKIRAS2, ZC3H7B, DHPS, NME1, ACOT1, ZCCHC3, ZMIZ2, PCDHGA1, TMEM17, HR, ADGRL1, AGO2, MGRN1, GTF3A, METTL5, PLIN1, NDUFAF8, SIVA1, SH2B2, STT3A, ZDHHC11, NOL9, DOCK4, PML, BEX1, PCSK1N, FAM135B, CTNNB1, QDPR, USE1, TKFC, DUSP8, GRIPAP1, CCK, GSN, SLC16A1, OLFML3, PEF1, HEXIM1, CORO1C, TNPO3, ZNF138, PNPLA4, ARHGAP36, NT5M, KLF13, ERH, PPFIA3, COA3, MRPL38, BCL6, DPF1, C1QBP, RNF40, CSDC2, SARM1, KCNMA1, CSNK1D, GRID1, THAP11, SRC, PRSS3, GATAD2B, NDUFB7, PSPN, POLR1E, MDM2, RHBDL3, PRMT1, MRPL17, TPBGL, TAF5L, REX1BD, HNRNPUL1, COL11A1, TCEAL2, NDUFAF3, LYSMD2, STOML2, ARLN, MAZ, DGCR8, GSTM5, MGMT, KCNC3, VEGFA, RAB5C, MOGS, HIGD1A, ATOX1, SIPA1L2, EMC6, TMEM176B, FAM168A, CEP89, DCAF7, MRPL13, KANSL1, WDR83OS, CWC15, SPCS1, ARHGAP12, NONO, ZNF780B, DDB1, MICOS13, ZNF444, PGAM5, NEDD4L, ATP6AP1, AHCY, RESP18, A1BG, LY96, TLR4, TOM1L2
